Paper: PMC4640449
Gene lists read by software from the paper's tables and supplementary files (Rummagene). Names were converted to human gene symbols, whatever the organism studied; row order is not kept.

Column: v1.xml-Table_5-Upstream_regulators
Genes (11): AGTR2 EPHB1 FSHR HNF1A HSP90AA1 KAT5 NRF1 PPP1CC PRKAA2 SP3 USF1
